Paper: PMC7174556
Source: Rummagene, which extracts columns of genes from supplementary tables. Genes are given as human symbols even where the study used another organism, and not in the table's order.

Column: fmolb-07-00057.nxml--Gene
Caption: sphingolipidoses, lysosomal transport disorders, multiple enzyme deficiency, glycogen storage diseases, and neuronal ceroid lipofuscinosis (**Table 1**)  List of LSDs having neurodegeneration and currently available pre-clinical mouse modelsMucopolysaccharidosisIDUAIDSSGSHNAGLUHGSNATGNSGlycoproteinosesMAN2B1NEU1SphingolipidosesASAH1ASAGALCGBAGLB1HEXAHEXBNPC1SMPD1Lysosomal transport defectsCTN5SLC17A5Multiple enzyme deficiencySUMF1GNPTABMCOLN1Glycogen storage diseaseGAALAMP2Neuronal ceroid lipofuscinosisCLN2CLN3CLN6PPT1
Genes (27): ARSA, ASAH1, CLN3, CLN6, GAA, GALC, GBA1, GLB1, GNPTAB, GNS, HEXA, HEXB, HGSNAT, IDS, IDUA, LAMP2, MAN2B1, MCOLN1, NAGLU, NEU1, NPC1, PPT1, SGSH, SLC17A5, SMPD1, SUMF1, TPP1
